Gene lists read by software from the paper's tables and supplementary files (Rummagene). Names were converted to human gene symbols, whatever the organism studied; row order is not kept.

Genes (1455): IL1R2 DAZAP2 CD300C CEP19 NFIL3 EIF4E2 ZDHHC5 PTPN22 MACROH2A1 CAP1 PIP4P2 TTLL3 TM9SF1 GNS PRKAG1 GPSM3 APAF1 EXTL3 DNAJC3 RFNG FPR1 DCP2 DICER1 MTMR14 PLA2G7 ATP5PF ASGR2 MON1B TJAP1 DHRS12 CCSAP TMEM176A EEPD1 FKRP FNDC3B STX2 CDK19 CLCC1 RAF1 PIGG TBXAS1 TKT IFNGR1 CHI3L1 EXOC8 RNASEL ZBTB48 LILRA4 SLCO4C1 DPEP3 CTRL ZNF468 FKTN KCNH6 DPF2 NOTCH1 ARPC5 CYTIP PRRC2A HNRNPAB BST1 CEBPD DENND1C CCNJL DHX34 MX2 FLI1 HAUS2 TGFA BTN2A1 RBM47 RNF24 TIAM2 DMD DPF1 ZNF20 ARHGEF11 COP1 MAP7D1 NSUN7 NFRKB RTF2 ATP6AP2 FKBP5 OGFRL1 H3-3A CRK S100Z GPR162 PAK1 CMTM3 RNF181 RCBTB2 SLC71A2 APMAP MSL1 CTDP1 SUV39H2 GIMAP4 UGGT1 UBC CXCR2 RPS23 CARS2 ABCC5 SMAP1 THOC5 EFHD2 F11R SNX11 SLC25A3 STK10 VPS37C ZMAT5 MAN2B2 LTN1 ARID3B NBPF3 LY96 ALPL FBXL20 SNRK TPCN2 VAMP3 ZFYVE16 SGK3 ZNF830 CD63 PRKCSH PFKFB4 LSMEM1 RPS6KA3 PIAS2 CXCR4 RALB CTDSP1 UQCR10 RAD51 FRAT2 TBL1X JAML ZFAND6 GLIPR1 RTP4 MBOAT7 TMEM8B RPS21 MCEMP1 ZNF701 DBN1 C19orf25 MCTP2 TAOK3 OSBPL2 FEZ1 LRWD1 SPOCK1 RIPK1 PYCARD TLE3 HNMT CDC50A SNX10 ATP5IF1 TUFT1 MIDN PTP4A3 BAZ2B MAPK3 FCGRT PELI1 ZNF93 GOSR1 PLPPR2 LMBR1L TPD52L2 USP10 PICK1 ADAM8 STK4 STAT3 HS1BP3 TREM1 BRIX1 KIF27 HDAC7 APLP2 OSGIN2 SP110 VCAN SDCBP SCML4 KCMF1 CLDN9 MRFAP1 TNFRSF12A HIP1 ANGPT1 MTMR3 RFLNB PTAFR TMCC3 RENBP HOMER3 ZDHHC18 CHERP ZNF668 PELO FAM53B PRDM10 SLC19A1 SEL1L ST3GAL4 DAPP1 MMP9 FBXO38 CCT5 HIRIP3 ULK1 FCHO1 C3orf62 TTI2 MOB3A SKAP2 GLB1L FGD3 RGS14 TLR2 RGL2 TMEM70 CLIP1 ZNF446 TBC1D24 GCC1 STYXL1 KLF6 RNF166 FAM241A PSRC1 CHRNA10 KDM6A EFCAB14 S100PBP RABAC1 MSRB2 HTATIP2 TLR6 IRF2BPL ANP32A S100P MTX1 PPP2R5A OPLAH CHCHD4 LLPH G6PD GRN ZNF223 MLF2 PHC2 ELOVL5 SLC31A2 ELF2 ELL AP1M1 C22orf39 PREX1 HSD17B11 WARS2 OS9 SLC25A14 S100A4 STX16 UNC13D TMEM176B CXCL1 TDP2 HINT3 MYO9B LACTB CLEC7A PHF12 ATOX1 EHD4 INPP5A SLC16A5 DAGLB TICAM1 ZNF274 GTPBP3 TXNIP TRPM4 ZNF552 MRPL17 AIFM1 SLC2A9 IL10RB MXD1 CXCL8 RUNDC1 CDK5R1 FYB1 JDP2 RAB7A CTDSP2 MEI1 S100A11 CYTH3 MAU2 NLRP1 LCP1 ANKRD12 PADI4 CREBBP CSF2RB MPLKIP ECD STX6 PLIN3 LBR NAIP TAF4 ABCG1 INSIG2 ATP6V1B2 CYRIA SLC6A6 SEMA4A FEN1 FYCO1 DTX2 ZNF106 NSMAF GALK1 CR1 SLC16A3 LRP10 DNAJC5 PPP1CA NIPBL TIMP2 FRA10AC1 DIS3L2 CLASRP CSF3R RNF146 PRKD2 IER3 ASAP1 RPS6KA4 AAMP MPZL2 ROPN1L UBE2L3 HSDL2 ALAS1 TRIM33 KIAA0319L CAPN15 LAMP2 REX1BD MATN2 KGD4 GRK2 IFRD1 PPP1R3B E2F3 KPNB1 PGAM1 MUTYH CTSS PPP1R18 NKAP CAMK2G TOM1 NADK LYZ N4BP1 RAB8B CLOCK DIP2B PARP8 NLRX1 ST6GALNAC2 LILRB3 UNC93B1 FES RNF126 GRM2 SIK3 IMPA2 RBM7 CIMAP1B MC1R ARHGAP19 ACSL4 PAPOLG SAP30BP BTNL3 HBA2 APRT ZNFX1 HERC4 MYO5A SSH2 SLC36A1 USP36 ANAPC2 TTLL1 PHF20L1 BEGAIN SEC23B RGS19 DBNL EPHX1 SOCS3 TRIM36 WAS WDR5B RAPGEF2 SEC24A ZNF467 LILRB1 GGA3 C1orf122 SRP14 ASF1B SEPHS2 SNRNP35 GMFG SBNO2 QTGAL EVI2B MANBAL PFN1 CLIC1 CALML4 RPL36AL HGS AIRE SYS1 IGF2R RRAGD TLR8 FAM53C ELMOD2 RNF207 PRAM1 KCNK13 SLC15A3 SDHA PLEKHF2 GLT1D1 HVCN1 TMEM127 FCGR3A F8 FAM193B UBN1 B9D2 SLC43A2 DSC2 HCLS1 ZBED1 SRSF4 DEF6 HCAR2 HELZ2 ADCY4 PNPLA8 LRRC20 MCU SLC25A44 SYF2 PAFAH1B2 MPDU1 GPAA1 CTC1 LIME1 BEST1 MYLIP ARHGAP1 PFKP NEDD1 IFNGR2 ERLIN2 NOMO3 POLB NCF1 LRSAM1 ZDHHC7 RELL1 STEAP4 RGS2 SIPA1L1 TSC22D3 SRGN ACAD9 ATG7 SUN2 ZNF281 IL21R HOXD4 EDEM2 OSBPL8 PNKP SREBF1 GIMAP2 CORO1A VCP IL1RN OASL ERV3-1 SETD2 NRG1 METTL25B ACTG1 FFAR2 SLA CYB561 SIPA1L2 KIF21B TBC1D2 H4C8 GOLGA5 TRAPPC14 OLFM1 TMX4 ARAP3 CFP IFITM2 ITPK1 LAMP1 LYSET TGM3 HK2 RAB11FIP2 HNRNPH3 PPP1R15A NCR3LG1 ZNF341 HECTD2 DTX3L GADD45B FLVCR1 ZNF785 NUP214 REM2 POLR2K GCA NUDT16L1 NCF2 ADAR SEMA4D NSMCE2 AMOTL2 DHRS9 RAB40C B3GNT8 TMEM87A DUS3L SULT1B1 CISD1 FBXO15 BMX ZNF362 PSENEN TRIM39 SCAPER MYPOP VPS37A LIN7A LRMDA TRAPPC10 NLRP12 OGA NTN4 SERPINB8 SNAI3 DUSP1 TP53INP1 ZHX2 DERL2 ARFIP1 CES1 RAB31 WIPF1 MAEA AMN1 ITGB2 PSME1 PLEKHM1 SNX27 GGT7 TNFSF12 CCDC170 BEND7 BOLA2 CSNK1E RHOT1 SIGLEC6 PTGS2 TRRAP IGSF6 LAMTOR4 ARAP1 CAMP LEMD2 ATG12 RANGAP1 MEFV TENT2 ZNF407 RNF31 YME1L1 CDYL2 MSRA DYNLT1 FBXO6 LRP3 PRKCZ ICAM3 SHISA5 MED22 DNTTIP1 ECHDC3 RNF122 H2BC18 STRN4 RBMS1 CREB3L2 RCSD1 ARID1A MYO1F AGPAT2 ARHGAP30 MGST1 EMC9 GNA11 TMEM216 OR52K2 QPCT ASMTL PISD FMNL1 HSPA6 IPO8 LILRA6 PLEK BUD13 TMEM91 POTEM LTB4R RNF167 RPUSD3 MPV17 ARRDC3 ZMYND8 CCM2 KBTBD11 CSTA C9orf72 ARHGAP26 PILRA FUT7 NDRG1 MS4A6A ZBTB39 HDHD5 SMCHD1 MDN1 IFIT3 ARHGAP12 DHRS7 MSTO1 S100A6 FZD2 BANP KLHDC8B CD302 BTBD10 TNFRSF1A ALDH1B1 FAM120AOS RSRP1 LAPTM5 ZNF18 NEDD9 HDHD3 ATG2A PAOX CRIP2 CPD MRPL33 OTULINL FOS WTAP AK5 TMUB2 PRCP VMP1 TFEB PMM2 CMTM7 PRSS21 ALDH9A1 EAPP RABL3 UXS1 NACC2 TRIM24 CST7 MYBPC3 C2orf76 RP2 MAPK13 TDRD9 PDXK HAL PPP2R3B CDA LYVE1 CASP1 NADSYN1 INPP5F TMEM88 HMGCR GLYCTK GPR141 PAPSS1 H3C4 CARS1 NOTCH2 FAM8A1 ARHGDIB ADPRH ATP6V1E1 MOB4 RAB43 SFXN5 ALDH8A1 ATP6V1A AQP9 ZNF787 PRR14 PCOLCE EIF6 LASP1 DUSP18 SLC25A24 UVSSA KDM6B QDPR YTHDF3 VASP SOFU1 ERGIC1 TBL2 CFLAR RNF149 CEACAM3 FOSL2 SMIM29 NDEL1 CLEC4C AMD1 CIDEB CMTM2 PLA2G6 HDAC4 NT5C2 ABR TGOLN2 SHOC2 BASP1 PPM1F PITPNA TMEM71 SLC44A4 CCDC28A ZSWIM8 PACSIN2 SIPA1 GLIPR2 ZNF585A PPM1M RNF112 DZANK1 SCAND1 ST3GAL6 TIGD7 NFYA BCKDK DCPH1 BRMS1 CCDC71 SLC61A1 RMND1 B3GLCT ALOX5AP RPS27A BRI3 NDRG3 SH2D5 GAA LRRK2 P2RY13 AP5M1 PRKDC UBE4B TYROBP ATXN1 SSH3 SEC24B ACSL1 VPS26A QNG1 YIPF1 KIAA1958 TMEM205 TLK2 CES2 LPGAT1 TRIM14 RBM23 SH2D3C FOLR2 PSMA1 PTPN12 LRRK1 PPT1 SEMA4B DNAJB6 DYSF SUSD5 BIN2 ARL15 TRAPPC2L ST6GALNAC3 PSTPIP1 CASP8 MYADM TAGAP LATS2 EXO5 AURKAIP1 HNRNPDL ARHGAP25 DGLUCY PLEKHG3 ETF1 TECPR2 POLR2F ARFGAP2 ARSD PPP1R12B DNAAF11 AP3S2 CD53 ATP5MF SMARCD3 ABHD2 SLC25A34 SORL1 CELF2 PGP GBE1 ABHD5 CRISPLD2 HIF1A PPP1R12A SPAG1 ANXA11 KCNJ15 DDIAS MPPE1 ZRSR2 FCGR2A STAT1 SULF2 IKBIP AGTRAP NPEPL1 GABARAPL1 MTMR10 PLOD1 APOL3 FHIP2A MALT1 HCFC1R1 LST1 NUP50 MXD3 KIAA0232 ARRDC1 ZNF516 CBX1 SIRPB1 RAB11FIP1 FSCN1 KLHL22 MAP4K2 SIGLEC9 CTBS ATP5MK DCTN4 RPL18 RNF135 PGAM4 EIF4EBP1 DEF8 SIGLEC5 B4GALT5 SAMD8 FCGR3B STXBP5 GLB1 NMT1 NPHP4 SNUPN COG4 CKAP4 C1RL AGO4 CUEDC1 ATXN1L TRPC4AP MMP25 ASNSD1 SDF4 KLHL8 FBLN2 RNF130 CD82 FCAR STAT6 CLEC4E FBXL13 CFAP418 HBP1 NCF4 EPAS1 BAD HMGB2 CYP4F3 RTN3 RASGRP4 SFT2D3 CHIC2 APOBR HCK TEX261 HEBP2 TNFSF14 ASAH1 CDS2 MAST3 PHLPP1 CENPF UBXN2B SCNM1 SIGLEC14 ORM1 MED8 MME SIRPA EPS15L1 SPI1 PSAP ZC3H10 PSG9 RFFL RHOG ENTPD1 PPFIA1 ALS2 CYP27A1 ERI1 F5 SPRYD3 RILPL1 CD99L2 COA1 ANPEP PSEN1 ARL11 PKNOX1 RNF41 GPR65 ZSWIM6 SP1 NCOA1 ATP6V0D1 SLC25A40 DHRS4 NABP1 GAPDH HLA-C TSR3 UBR2 DDX60L HCAR3 FGL2 CENPW RRAGC USP3 SLC25A23 CYB5R5 KLHL21 PFKFB2 RERE DPP7 NCOA6 MYBPH OGFR GMPR2 JARID2 NOMO1 SDHAF2 SLC26A8 NFKBIB LMAN2L HKDC1 MAP4K4 RNF19B MCL1 FGR ADGRG3 SFT2D1 ARHGAP9 SYNE2 TYMP NLRP3 RASSF2 PRR13 COQ8B TM2D1 ARRB2 SLC16A6 PPP4C PNMA3 GBA1 RPS20 PGAP6 WWP2 XKR8 MAGOH TRIM25 STX3 USP6 UBASH3A SMAP2 GNB4 CNGB1 TSEN34 SPATC1L SGK1 NHERF1 GPRC5B PSD4 C3orf18 SLC6A12 SPATA2 METTL21A ING3 SPAG9 INTU GPAT4 ST8SIA4 TLR1 HLX OSCAR ZBTB34 RAB27A GNAI2 TRAPPC1 GSDMD TMEM33 ZXDC HECW2 LIN7C CD163 PEX16 CREB5 ZSCAN9 LYRM1 IKBKG NME2 APOBEC3A NINJ1 ADGRE3 ITPRIP PGD SOWAHC HEXB IL16 FKBP1A AAMDC ACKR1 REPS2 FADD LPAR2 CD93 CLEC9A NDUFS2 TPST1 UBR4 KIAA0513 NSFL1C TRNT1 SLC44A2 SELPLG CD68 XPO6 NHS CEP63 RAB5IF MRPL44 SH3KBP1 CEACAM1 CDK5RAP2 CHMP1B TYK2 PABPC1L CNPY3 RPP14 CAPG MSRB1 BATF2 GBA2 F2RL1 FCN1 TBC1D14 PXN IFIT2 MDM4 FBXL5 PRDX6 ATP6V0B IDS PPP1R3D NME8 PGM1 ITGA5 RBCK1 IRS2 ALDH1A1 POLR3H NUMB RNF114 RCN3 LMAN2 EFCAB11 ZSCAN2 CACNA2D3 MOCS1 ETFB TMCC1 RAMAC RESF1 KCNK6 TRANK1 C5AR1 OAT GALNS PARP14 KXD1 PLCG1 NECAP1 UPF1 SLC2A3 STX10 CNIH4 RRP36 COPE LILRA2 CBX4 MTFMT PRRX1 TMEM234 UBE2L6 APPBP2 ITGA3 ERAP1 CD46 ACOX1 CANT1 TP53INP2 RPS7 RNASE4 C5AR2 IL1R1 NIN MANBA SLCO3A1 ADAM19 ACSS2 FRY PPP1R14B UBE2R2 TGFBR2 SLC15A4 KDM3B TMEM167B VPS8 CCPG1 NPC2 QTMAN CBL AMY2A PCNX1 CERS2 DENND3 PPP6R3 TMBIM4 CPSF1 VAV1 IL17RA CASS4 CBLL1 BRSK1 NUDT16 ITGAM ZBTB17 USP4 TRIM5 MED28 TAF15 TMEM184C IL18R1 NAGK UBE2J2 CXCR1 CNNM2 DHRS1 CFAP119 CHMP2A ELMO1 MEGF9 TNS3 TRIM56 PARP10 PDLIM5 TIPE2 LRCH4 OTUD5 FAM120B CKLF OSTF1 SELL GAB2 SPG21 HOXB2 CMTR1 FPR2 POLR2C DENND5A LSP1 PRELID3B BIN3 NRBF2 SCAP VPS41 C21orf91 DHCR7 ARL17A PRELID1 FCHSD1 MTARC1 PLEKHO2 CEACAM21 RBP7 PIK3CD UVRAG HSPA1A FAM174A DOCK5 TRAF3IP2 ALOX5 PPP3CA EPG5 FAS CUL7 LPAR1 PADI2 MLKL LAMTOR2 E4F1 PRKCD PKN1 LGALS8 IL13RA1 GOLGA7 MAP3K3 MRPL53 QRICH1 PDK3 SRPK2 STARD3 WLS RTF1 SLC35H1 ARSG ECE2 NR1H2 DDR1 PBX2 HDDC2 CLEC4D SCO2 TMEM121B EIF4E3 CBS ERN1 U2AF1 SLC35E3 TRPS1 WBP1 ATP6AP1 LTB MNDA CD14 ERGIC2 ANKRD27 OAZ1 MAPK9 GTF2F1 SAYSD1 LAT2 GPR108 RAB24 FRMD8 SYTL3 MGAM VPS18 PUS1 PGLYRP1 NFYC TMEM144 LIMK2 H3-3B ELAPOR1 TM6SF1 FAM193A LTAP1 NAA60 ATF5 SPRTN PELI2 TLE4 OXER1 IRF1 NQO1 CYBRD1 PRPS2 REEP5 MID1IP1 SP140 DOCK2 RICTOR IMPDH1 CTIF IWS1 CSF2RA KIF1B RNF144A HLA-A ARHGAP27 TREML2 ARID3A MKLN1 NAIF1 CDH23 PTPRE GHRL ADPRS SLC37A1 FRAT1 ARHGAP45 SOX13 ANKRD13D SYK TNFSF10 POLM BPTF MRPS7 TAPBPL ASPRV1 EVI2A ZNF746 CERS5 FBXL6 MOSPD2 OSBPL11 H6PD MAPK1 PANK2 NUAK2 SLC9A1 VSIR S1PR4 RGL4 PLAUR MANSC1 GABBR1 C6orf47 PATL1 TOR1B CA4 DOLPP1 MSH6 MAN2A2 PLAU GBP1 RAB20 SLC45A4 CXCL6 BZW1 TNFAIP2 VNN2 KBTBD7 PRKX TNFAIP6 KMT5B MAP3K9 PRMT7 PMS2 GIT2 ANKRD22 SNIP1 RPS3A PTPRA INTS1 DYNC1LI2 ALDH2 PGM2 AKT1 CEBPB SSR2 MUL1 ZNF33A ARMC7 NOP10 XRCC6 IL6R CHST15 SDF2 LRRC25 CTSW LMTK1 AOC3 RIPOR2 TXN EGLN2 SLC2A11
Column: jciinsight-5-140380-s227.xlsx-Supp_Table_9-Unnamed_4
Caption: Supplemental Tables 1-22

Genes (754): GID4 GNB5 PIM1 RSRC1 ZNF296 MTSS1 MAP3K14 TREML1 NXF1 SPDYE1 SLPI IFI27 HLA-DOB NBPF12 DRAXIN DCAF5 TFRC H2BC12 ANO6 ANO8 TUBB1 ODAD4 UCKL1 GJB6 YBEY SLC7A1 SSTR3 KLHL28 GUCY1A1 TMX4 P2RX3 CLDN15 MTURN NIBAN3 TM7SF2 NIPA1 SCRIB HMBS HK1 FGGY TNS1 DAB2 UBALD1 RBIS BLOC1S6 KIF2A ANK1 RPL3L TMCC2 RFX3 STARD5 UBE2G2 IKZF1 SKP1 ZBED5 GLRX5 FCRL3 NFIX NFKBIZ PON2 BBOF1 AGL PCSK7 YOD1 WASHC2C H3C10 TFDP2 TMEM156 PUS3 CALD1 FZD3 YBX3 UGT1A3 CSNK1A1 CDKN2C GFUS ABHD17A ADIPOR1 SPARC FCGBP SPOP STIM2 FAHD1 CMTM5 C3orf70 TRMT44 ZNF653 GLS TMEM183A TNFSF15 ERAL1 ST6GALNAC4 TFDP1 TAB3 CARNS1 XPNPEP1 TMEM145 KCNH6 UBB PQBP1 NRROS BMP2K HM13 ORMDL3 OSBP2 ITM2A DENND4A PITHD1 IRX3 EXOC7 PCDH15 CTNNAL1 RABGAP1L TMC6 LGALS3 C2CD5 PATJ ACSL6 CAVIN2 SAFB2 TPT1 WDR45 PI4K2B HECTD4 ENO3 ANKRD13D FAM3A CCL3L1 KIFC2 MS4A1 MAF1 XPO7 DPM2 TXNRD2 MXI1 DHX40 DUSP5 PBX4 CD44 LEPROT CD19 SNX7 SUCNR1 ST13 MED16 PGRMC1 SRSF8 METTL22 PPP1R14A SFTPD UBE2M ASB3 RARA POLR3E STRADB ICA1 HSPB1 RER1 COA8 DNASE1L1 CHD8 ECHDC2 HBQ1 HOMER2 RAB3IP BCAS4 AASS MAP2K3 IP6K2 GRINA SNRNP70 C3orf52 MBNL1 PRDX4 ZBTB44 ANKRA2 TBC1D10B SLC4A1 CRYBB2 ODF2 SELENOK GSTM3 MARF1 KIAA0408 PCDH11X TOP1MT MCOLN1 NOL10 SLC7A5 TRAK1 SPTLC3 H2BC5 EMC3 RNF14 TSPAN5 JAM3 RBPMS2 PTGS1 PSMD1 FGFRL1 TMLHE PCDH18 BSG ADGRL1 PPP2R5B CTDSPL OGT KLC3 PRRG4 SHARPIN CCR6 SLC38A5 DDX17 ODC1 CISD2 JUND SF1 FKBP14 TMEM101 FBXO7 TCF3 POLR2J2 MAN2C1 COLQ GUCD1 TIAL1 GPX1 RANBP10 KCNH8 BAG6 EXOC2 SPC25 PNPLA7 CUL4A ATP2B4 UNC45A DNAJA4 ANKRD28 NRSN2 RUNDC3B CREB1 KLF1 MEIOB SLC25A37 TUBB4B SELENBP1 CNFN ATG14 MAX PLEK2 CXCL5 SRPK2 SOS1 FYTTD1 TMEM14C RAB3IL1 PEDS1 TRIT1 SH2B1 TGM1 DENND6B MPL SQLE MTMR10 CCDC15 IRF3 CCL4L1 CEPT1 TSPAN32 INPP5E LAMP3 TAF8 SND1 RBM38 COCH MAP1S H2AC11 EIF3B CHPF TSPAN9 SP6 OBI1 FHL2 MIMS2 CWC25 IL32 FRS3 TBC1D4 KLF11 MPIG6B CNTNAP3B HLA-DOA SLC6A8 ASXL1 RAB2B PSME4 GUK1 ZNF385D CTTN OPTN MKRN1 EPB42 TCL1B FARP1 TRIM58 UPK3BL1 BIRC2 RNF115 ROM1 NFATC2IP PRDX2 GSPT1 HBD TRAPPC5 POFUT4 UBE2J1 PA2G4 PTMS NAPG EIF1B GPX4 SLC38A1 ALAS2 USP12 POGLUT1 DMTN KDSR SLC25A19 TMPRSS9 CDC7 GNG11 TOMM5 TAX1BP3 ALDH5A1 MYL9 PLCD3 RSPH10B MPP1 S100PBP RPL38 FEM1A PF4V1 SERPINE2 GSDMB BCL11A CCDC14 KLHL5 GNLY BTF3 MED25 MICOS10 FAM222B ITGA2B ENPEP P2RY10 ATP6V0C SUGP2 TRPA1 CXCR5 UBQLN1 PPOX FXR2 RRBP1 SNAPC3 PPP3R1 MITF ADORA1 CYLD LYL1 IDO2 HBM CRAT YBX1 XK MPC2 RFESD BPGM QPCTL PSMB5 TUBA3D SESN3 TAX1BP1 PDCD10 METTL27 BNIP3L PLEC KLB VTI1B VPS37D USP7 HDAC6 ANKRD9 SLC25A39 RPS15A MCUR1 PGM5 TFPI SLC39A3 POC1B RNF123 SETD1A HYPK PNPLA2 C9orf78 ARHGAP24 TEAD2 SMARCC2 SLC6A9 ANP32B KPNA6 COXFA4L3 TSPAN17 SEC14L1 EIF1 HPS1 RMC1 RWDD2B ZSWIM7 RAB12 ASCC2 NXF3 ASMTL PTPN13 SNX3 FAM20B H1-2 CD83 LILRB5 NRGN MICAL2 CEP76 TRIB2 FCHSD1 MUC4 ANKRD23 PDE7A BSDC1 POLR3C ZMYM1 CLEC4A E2F2 DUSP22 CCDC28B PIP4K2A UBE2H RFX4 SAMD10 EBF2 ZNF473 HEMGN OR4D10 CTSB RHCE ZSCAN18 BCR CMBL ACER2 CTNNB1 SEMA6B SIGLEC6 CABP5 CLK3 ATP5F1E CTU2 CPT1A RMND5A MTRR TTC14 KCNK12 HRK PTPA PRKX RPS11 DNAJB2 H2BC11 TRAK2 IGF2BP2 TRAF4 RGCC SMYD2 PLEKHB2 KRT1 NUCKS1 RIOK3 CA1 MXRA7 PLCH2 ELOF1 UBAC1 C2orf15 GCLM UBE2E3 PCSK1N PRPF38A FBXW4 MAP1A BLVRB UGT2B7 SLC18B1 LMNA CPA5 SUPV3L1 TSPAN7 REXO2 YY1 PRKAB2 NSUN5 E2F5 NUP85 TTYH1 SHROOM4 MBD3L2 KRTAP9-4 CDC14B CHD2 NSUN3 ALOX12 WDR48 SPIC PCM1 MTRF1L ZER1 DUSP19 TUBB2A WDR19 KLRC1 ACSBG1 ARHGEF12 CDKN1A TMEM116 RMI2 DGCR8 TENT4A BABAM1 H2BC21 VGF FECH FAM76B ADGRE1 PEDS1-UBE2V1 ARMCX6 KAT2B DMRTB1 TRNP1 TCP11L2 METTL17 SOX6 LRRFIP2 RAD51AP1 PPFIA3 GRK5 SLC25A38 LAMC1 RHD GCLC MTHFD1L ZNF705D SRRD TSLP SLC46A3 DIS3L2 ANAPC1 SWAP70 BCL2L1 ZNF23 NDUFA2 HLA-DPB1 RNF11 CBX6 AHSP OR2T12 UCP2 SHCBP1 JAZF1 TENT5C DSTYK VCF1 PIGB PLAGL2 ZDHHC11 GP1BA CBX3 OR11H4 UBFD1 OMG LEPR H4C12 C1orf116 FOLR3 SIAH2 EZH2 ABCC3 C9orf40 EMD GLUL STAU1 AIDA GUCY2D CDC16 OR2W3 BEND2 FCRL2 CD79A PABPC3 TPST2 RTEL1 URGCP KIFC3 KCTD12 GBGT1 PPM1A GPR146 PAK1IP1 SPIB TBCEL SLC1A5 SMOX BLK CENPV TRMT1 GTF2H3 DCAF6 FAM89B MFN2 PRTFDC1 RASSF9 RCOR3 NT5M EHD3 SACK1F HDGF NAP1L4 UTS2 GDNF NPRL3 TERF2IP POLR1D FKBP8 FOXO3 CLCN3 MYOM2 STOM DNAJB5 VNN1 HNRNPH1 MAP4K5 EPB41 SYT15 FAXDC2 HES4 ISCU UBXN6 EIF2AK1 CNPPD1 CETP ZP3 PLA2G4C UPF3A CD34 BTG2 MZF1 LIAS MYL4 SNCA PBX1 MUS81 RHOC WASF2 JADE1 IL11RA MRPL36 SLC25A42 SEC22C AMFR NCOA3 TBC1D22B WNK1 SMG7 F13A1 CCDC7 GATA1 TNFSF4 GOLIM4 SLC19A2 POU2AF1 NCKAP5 FNBP4 GM2A ITGA9 FLCN NPEPPS SYTL2 HNRNPDL SH3BGRL2 CREG1 GTPBP4 PCNX4 AGO2 KLHDC10 CCNT2 UBIAD1 ITGB5 HSPA12A TLR10 ARL4A CMC2 RPIA CD79B B4GALT3 PPBP TMOD1 AK1 LRP8 RAD23A ALDOB PLAAT1 R3HDM4 CTRB2 SLC2A1 PLD4 ELMO3 ZCWPW1 PMEPA1 RNF10 TUBB6 RNF34 NME4 UBL4A IFIT1B MYO1C TRIP12 NEBL UBE2O ESPN FCMR MIA3 CEND1 TSPO2 TRIM10 H3C2 MAP3K7CL CDK10 RUNDC3A SSBP3 DCXR GMPR DCAF12 AP2A1 RAP2A EIF5A ATP6V0A2 ACP1 LAPTM4B VCL
Column: jciinsight-5-140380-s227.xlsx-Supp_Table_9-Unnamed_8
Caption: Supplemental Tables 1-22

Genes (1298): GLIPR1 TOMM20 DHRS7 EIF6 CSTA ATP6V0E1 CLEC4G MRPL45 KLHDC8B PTP4A3 CA2 UBA2 ATP6V1E1 KANK1 CYBRD1 TMEM179B PACS1 QTGAL AKIRIN2 FBXO28 MON1A SSH2 EPN2 TOR1A TANK MMADHC RAB7A FBXO46 EPG5 MZT2A MED8 TATDN3 CAP1 TBC1D3B CYP27A1 HNRNPA2B1 CARD16 GPR35 RNF114 RABGGTA ARIH1 RCSD1 LAMTOR4 MRPL33 ZNF106 IFRD1 CREB3L2 TBXAS1 SERPINB1 SH3BP5L NPC2 CNEP1R1 PSMG4 EAF1 GALNT1 SAP30 HCCS VOPP1 EFCAB14 UBAC2 PSAP ASPRV1 GALC MAZ SDHD SUOX CRISPLD2 SLC6A12 SLC29A3 IDH3B ARID5A BEND7 CC2D1B RPS3A PDGFB RITA1 CALM2 GLIPR2 VNN2 PDK4 TP53I11 CYBA PINX1 SLC49A3 FMO2 PPP2R3C CASP1 CCDC125 CKLF SLC25A26 MTMR3 USF2 GPX3 RNF135 KRT23 FNDC3A LACTB PHF5A LILRA1 NCF2 CWF19L1 GIMAP1 FGL2 ACSS2 TIGIT PREX1 AGTPBP1 VPS50 SLC39A11 MYBPH PREP GNB1 ADAR HSDL2 WIPF1 BCKDK KCTD21 HTATIP2 HNMT F11R GBA1 ZBED1 NT5C3A IGF2R SMAP1 SETD9 SEC13 SPATA20 ZNF280D GRAMD1B ARMC8 CPNE8 NDST1 CD300C SLC40A1 DLEU7 TOMM7 GPR141 ZNF672 PSMB10 EIF4E2 PGAM4 STMN1 RAB27A TBC1D23 CTDSP2 CLTC COA1 EXOSC4 HMGB2 CORO1B FAAP20 ST3GAL3 DCPH1 SLC2A9 HMGN2 TTC33 PADI4 GPR162 COQ10B PGLYRP1 AKAP13 HDDC2 LPGAT1 DSC2 RGS1 MRPS10 TMEM167A GPSM2 DBNL TAF5 ATP6AP2 YME1L1 ITPRIPL2 STX8 PPIL3 SLC36A4 COG3 ECHS1 IFNGR1 SERPINB2 G6PD C11orf58 MSRB1 HNRNPH2 TUBD1 CNTNAP2 HSD17B12 HP STARD3 CERKL MEFV COL9A2 ACCS APMAP LRRC25 ARID3A ITGB2 XXYLT1 AVPI1 KYNU BLOC1S4 LAMP2 HERPUD2 RBP7 APAF1 TM6SF1 PMP22 CYBB ACP6 TADA2B CTSS OAS2 PPP4C LAPTM5 LRRK2 ME2 ARMCX5 ATP5F1A MOSPD2 LPAR1 ARHGAP1 PDE3B MCTS1 COX5B COMMD5 C1orf162 LIPT1 GLRX SLC2A3 MAPK3 PYCARD DDB2 MTARC1 EEPD1 TNNI2 CD163 GIMAP8 RUNDC1 PHACTR4 HLA-B VPS8 FYB1 TMCC1 CREB5 CACNA2D3 PID1 HIP1 MYO1F BAG4 RNF20 MCEMP1 RPS23 DEGS1 ADPRS IL36G PLSCR1 NSUN7 IRS2 GPR65 NFYA CDK5R1 GNAI2 LYSMD2 MXD1 EPC2 YTHDF3 ARFIP1 TANGO6 LY6G5C CASP4 PGAM1 ZNF254 FPR2 ZNF611 UBE4B BMF RNF24 PGK1 ANKRD33 HEBP2 CAPZA2 RTN3 IL16 AGPAT2 SLC35B3 SLC43A2 FLOT2 SLC16A5 CD68 HAUS8 MANSC1 TLE4 NDUFB5 MAP4K4 RNF26 RP2 ITPRIP CUX1 TMEM273 DYSF ZNF502 LILRA6 CCDC77 DLAT SLC2A14 SP140 POLB LRRK1 BRCC3 URB2 DEF8 RTP4 ADSS2 NADK FUOM SNRNP27 NDN ACVR1B PFN1 ZCCHC24 GBE1 SFXN5 EXOSC3 FZD2 SNRNP35 SYNE2 PIK3R5 NUP214 PARP3 STAT3 GLT1D1 AP5M1 TAF1B H2AZ1 ARRDC1 STXBP5 CCDC71 ZFAND6 IRF2BP2 SKAP2 CRYL1 RAB35 CLP1 TNFSF12 GPR160 SLC25A20 LYSMD3 TSC2 FBXW8 COG6 ELP4 N4BP2L2 C21orf91 PADI2 APIP ARSB IDS DARS2 QNG1 NARS2 LTB4R TGFA KCNJ15 VAMP3 RHOG CCPG1 ATP6V1G1 NCOA1 TMEM167B ABCB7 NFIL3 NLRP3 RPS20 PHC2 OPLAH SIRPB1 VMP1 CABLES2 RAB8B CCDC25 HK2 RASGRP4 BRSK1 SLC24A4 CD86 ABHD5 SP3 DNAAF11 CD99L2 ZMAT5 EAPP DIABLO CEACAM1 FCGRT TPST1 ASF1B S100A4 PIK3CB ATG16L2 UBXN2B CST3 BCAS2 CD58 PPA2 SIL1 TPP1 IL4I1 TMEM219 SLF1 SULT1A3 ELMOD2 ARPC4 ROPN1L SLC29A1 INTS4 COG5 RAB24 ECD NSMCE2 ARL8B PPFIA1 TMEM184B NCF1 CHCHD1 QPCT TMEM8B NLRP12 CEBPD FOLR2 APOBR TDP2 NDEL1 DAAM2 GBP2 MPZL2 DUSP1 CSF1R LUC7L2 CNPY3 ANO10 AGTRAP GADD45B PLA2G7 NARS1 SEC24A NR1H3 APOL3 DGAT1 RILPL2 NT5C3B FAM8A1 TMCC3 S100P CSGALNACT2 PSMB3 RPP14 VCAN JAK2 MAPKAPK5 PLEKHM2 IMPA2 ELMO1 CAB39 SMAP2 ZDHHC7 PTPN12 ATP5MK ACKR1 PAQR7 GTF3C1 SLC45A4 RPS6KA3 GMFG CRBN STAT1 UBR7 NIPSNAP3A ZXDC SBF2 PDPK1 MAT2B RALY HLA-DRA NUP50 RIMS3 PIP4P2 DDIAS SLC37A3 MACROH2A1 TP53INP1 RGPD2 ATG5 ARHGEF6 DOT1L CPVL CATSPER1 IL17RA ACOX1 ZNF274 TMEM187 GIMAP4 CCDC22 DHRS4 FADD SNX27 AHCY PRELID1 DTX3L OCEL1 SLCO4C1 SREBF1 PDE6B KIF16B RNASEH2A AMD1 LTN1 AIF1 DUSP10 CSF3R SPATC1L CYTH3 AGO4 NBN ATF6B PRAM1 TPK1 MON1B TMEM216 SRGN ZNF696 FAM170B TTYH2 TMEM268 SNAP47 LAT2 IFITM2 CES1 ENDOG LILRB3 RAB5IF SDHC NUFIP2 BCAT1 EGLN2 EXO5 MSRB2 PSME2 ADA2 ATP6V1A CGAS MORC3 C18orf32 RPN1 CYP4F3 TNFSF13 KMT2C RNF41 STYXL1 HERPUD1 TM2D1 EXOSC6 GRAMD4 RCBTB2 LRP3 TLR8 RCN1 MS4A6A CXCR4 VMA12 ARRDC4 CMTM7 ALOX5AP DCP2 ARMC10 NAGK MRPL47 HIF1A PRKCD SUPT6H CSTF2T ANPEP RBBP4 CFAP58 PAIP2 NRBP1 OSBPL8 MRPL44 ZDHHC3 ZDHHC18 KIT BID LTAP1 C19orf38 LIN7A GPSM3 PROK1 KCNMB1 USP3 ITM2B HAL ESS2 CD33 TAPBP RBCK1 SACM1L RNF181 ZNF200 DEF6 PAK1 MOB3A HEXB TNFRSF12A PSEN1 ENTPD1 CPD LCP1 SERPINB8 RTF2 ARRDC3 CDA CARD9 ALOX5 PSMB9 TMEM222 CHI3L1 ARL17A BCLAF3 CCDC69 SPRTN LYRM1 CDC50A SLC16A3 CDV3 HLA-DPA1 NAGA FCAR GPER1 MRPL12 HSD17B11 C19orf25 RNASEL INTS5 TXN GIT2 TMEM60 FLYWCH2 RILPL1 GLB1 CD36 PEA15 HNRNPD HIKESHI TAF4 AHCYL2 VPS37B TNS3 SPTLC1 USP48 CCR2 CLEC4E PDLIM5 TMBIM4 TRMU EVI2B GSN DET1 NMRAL1 PHB2 LGALS3BP CD93 OTULINL RPGRIP1 LAMTOR3 RAD21 ACTA2 SLC16A14 EIF4A1 CACUL1 RBM7 PHF3 EPHB1 FBXL13 MPEG1 CORO1A SLC43A3 APLP2 ARSG PDXK CIMAP1B PKD2 YPEL5 OSBPL2 STAM2 C9orf72 OSGIN2 FAM174A BCL2L12 ARHGAP9 PLAUR BIN2 PPP1R11 JMJD7 EIF4G2 GYPE PKN1 CHST13 RSBN1L RGS18 BNIP2 CRIP2 SLC4A1AP CLEC7A GET4 EIF4E3 USP10 GBP1 ATP6V0B CYTIP SLAIN2 SMPDL3A WAPL TLR4 SYNGR1 BAZ2B CEP192 CHMP2A ZNF679 PGM1 RHOT1 PLCB1 SPATA2 SGK1 GPD1L S100A8 SNAPC5 SELL CLIC1 SCARB2 ZC3H10 JAML PDS5B ZNF35 TNFSF14 S1PR3 CHST15 ABHD15 CCR3 NLRX1 RGS2 PPT1 TIPRL TEX30 STX10 GCA ALDH1A1 SULF2 SLC4A2 CXCL1 THAP1 ZNF436 TOR1AIP1 UTP18 PCMTD1 RNASE4 IGSF6 ANKRD27 PRSS33 PSPH CARS2 PNO1 LDLRAD4 ACACA POLR2F CEBPE IMPDH1 RXRA ISCA2 GYG1 SEH1L ECRG4 TGFBR2 PNPLA8 GAB1 CCT5 ZNF684 WDR25 RFFL ZNF467 MRPS6 SLC25A44 FBXL5 PGM2 IDH1 FBXO42 GSKIP SIGLEC5 CTSC CTSO STX11 PGD THADA TSEN34 SAYSD1 CHIC2 PTPRE ECHDC3 RASSF4 ZNF830 SRA1 VPS41 C7orf25 BRMS1 MARCO RESF1 C5AR1 AGFG1 PIAS1 DAPK2 IL12RB1 WDR53 GABPA ARNT CXCL8 ENPP4 HECW2 OGFRL1 BCL10 FOCAD CD302 LSP1 SORD PRKAB1 TYROBP SPTY2D1 CASZ1 NIBAN2 NLRC4 EID1 OSTF1 ACBD5 TRANK1 MRM2 FAM114A2 TSPAN4 CERS5 COMMD10 CEP63 SNRK SNX10 SRBD1 LRMDA EVI2A HLX SLC25A24 DEDD2 E2F3 FCGR3B ZNF701 ARPC5 CCDC28A FBXW2 MYO5A IL18R1 ASGR2 ADAP1 DHTKD1 HSPA1A PRR13 ZNF772 F2RL1 RFC2 GAPDH IFT56 RGMB TKT NIN ARID3B C1orf115 AIFM1 RELL1 OXER1 LILRA2 ZBTB16 WAS IL6R RBM18 ZNF770 SIRAL2 COMT MME UNC119B DNAJB12 PARP4 MIX23 SFT2D1 ENOX2 PPP1R3D AP1S1 PGAP6 CEBPA ZHX2 WDR20 MGAT1 ABAT TSPAN14 PCNX1 VSIR ATP6V1B2 AP3S2 CXCL6 ZSCAN26 GOLGA1 ESD RNASEK USF1 FXYD6 MVB12A INPP1 C18orf21 SCIMP SCML4 CD14 AVL9 BOLA2 RGL4 PILRA RPS6KA1 TPCN2 RIN3 EIF2A TBCE GOLGA4 PARP8 ASNSD1 FAM110A PRCP HNRNPF MRS2 LIX1L ALDH2 GIMAP2 CLDN9 GLCE PEF1 SLC3A2 GRN SIGLEC16 MT1F PEX2 TMEM59 LAMTOR2 CEACAM4 UBN1 DAZAP2 PRDX3 CD300LB TXNIP SMNDC1 SF3A1 BANP ABCC1 REPS2 PNPO FRAT2 PNMA3 COMMD2 MGST1 SMC3 TOM1 ZC3H3 VRK2 PAPSS1 BST1 MRPL35 TMEM70 KLHL8 COQ10A FGD3 ARHGEF2 AFMID MAN1A2 ORC5 CWC22 QRICH1 NACC2 COMMD9 HMGCR MMP9 GPRASP2 KRCC1 PASK PELO CLEC4D GBP4 ITGA5 PPIA MT1H RBM23 NFE2L3 PHAF1 ANP32A TMEM33 ASB6 CTNNBIP1 AAMDC EHD4 TIPE2 SSH3 TBC1D7 ITGB1BP1 FBXO38 ENG RNF121 MID1IP1 LRFN1 NAAA RIF1 IL1R2 ALDOA SPECC1L IL13RA1 VPS54 VPS35L FYRD1 CCND3 PANX2 SLC71A2 ARHGAP25 DDX52 POTEF LMTK2 FAM13A KIAA0232 KLHL21 OAF AP3D1 USP25 ZNF408 L3HYPDH CHMP1B CFL1 ZNF668 GAB2 OGFR PLXDC2 SULT1A4 MANBAL PTGS2 ANAPC11 GAA CNN2 IER3 RAB34 UQCRC1 DPP3 PPP1R18 PPCS NDRG1 C12orf43 TM9SF2 BTNL3 S100A6 TRAPPC10 DHX58 MYH9 TMEM120A ETF1 ATP6V0D1 CIAO2A CREBBP MMP25 NAPEPLD RGS19 ACSL1 NUAK2 STK4 TAF1D PDCD6 CMTM2 CA4 PPP3CA SERPINB6 SMCO4 MFF INSM1 ACOT8 KIAA0319L MKKS AURKAIP1 TMOD2 PCIF1 ANKS1A PRPF18 BTBD10 GDAP2 RHOA ALDH9A1 RAB33B PSMA1 HABP4 PEMT ADAM15 MGAM MPV17 SOWAHC ABCC5 GPR34 F5 ARPC3 NINJ1 SEC22B TRIM21 TANC2 BCORL1 MRPL53 FAM53C PGAM5 MAPK14 AK2 TFG TIMP2 TPD52L2 FKBP1A MED4 NME7 UBE2L6 MEGF9 PSME1 ZSCAN9 ERCC8 NHS PSMD6 VPS18 GMPR2 GCC1 LITAF CHRNA10 ADAM19 CDK7 SLC15A3 ITGAM COPS8 GPBAR1 CBX1 PDK3 MRPS7 RGPD8 ANKRD22 ZBTB42 UGP2 COASY SMS TMEM170B WDR5 SARAF ACSL4 SLC35A2 HSD17B4 TIGD2 ASB13 DBN1 ICAM3 XRN2 FAM120AOS CD46 TGM3 SLC30A1 SGK3 LYZ PPP2R5A SYNM PAQR3 PSG9 BTNL8 RAB5A TAF12 MAP3K3 SNX11 SDCBP ZGPAT DUSP11 ATG2A HCLS1 ST6GALNAC2 CEP57 PPIF SGPL1 ARHGAP26 TRPM6 NEDD8 CAPZB SLC10A7 NOMO3 HOXB2 RAB3D ATG7 NBPF14 ATP6V0A1 DYNLT1 AATF CYRIB DHRS4L2 FRAT1 TMEM176B ERI1 ZNF350 TMEM106B GABARAPL1 CNIH4 ANKRD50 SLAMF8 PPP2CA SLC44A2 OR2T2 EMB TOPORS TMEM127 CYFIP1 RIPK2 MUL1 KPNB1 TMED7 UEVLD ZUP1 TRIM68 PPFIBP2 TP53I3 DHRSX SULT1A1 CIDEB RCAN1 NABP1 SFXN4 RTN4IP1 PSMB1 TMUB2 CALML4 SQOR TMEM176A NEDD9 TMEM208 ARMC7 ORMDL1 SH3TC1 CBR1 SLA MB21D2 AQR ZSCAN29 AIMP2 DNAJC21 HELZ2 POLR3B HIRA CCDC126 STEAP4 MLKL PSG3 ATP5MF RNF13 ABCG1 BTG1 XKR8 RBM22 PTBP3 RASSF2 SSR1 SURF6 RALB PRMT5 MEGF6 LASP1 TTI2 FAS ZBTB35 PTPRN2 RGPD1 HSPA1B DENND1A IRF1 CD1D KBTBD11 FCN1 MSRA CAVIN3 ARHGAP19 RPA1 MEI1 ZNF622 SEC23B MNDA ARFGEF1 GSTP1 VPS37A RRM2B SPNS1 GLE1
Column: jciinsight-5-140380-s227.xlsx-Supp_Table_9-Unnamed_12
Caption: Supplemental Tables 1-22

Genes (60): SEPTIN6 PUDP LY9 ZFX NOL4L CEP68 PRKX PLCG1 SIGIRR ZRSR2 CARMIL2 NOSIP TXLNG DYRK2 CDK16 SOCS2 LBH NR3C2 SLC25A38 GPA33 PLEKHB1 AGMAT EIF2S3 KDM5C TMEM245 SIT1 ATP6V0E2 IFFO2 MAL CACNA1I ADD2 SMC1A AMIGO1 UBA1 PNPLA4 GAL3ST4 RPS4X DDX3X APBB1 NLRP2 IL21R RSAD1 KDM6A LAT CDR2 CD5 PCED1B LTBP3 ARSD UBASH3A CA5B EIF1AX AXIN2 TCF7 SHISAL2A C12orf57 BICDL1 DCXR LRIG1 VOPP1
Column: jciinsight-5-140380-s227.xlsx-Supp_Table_16-Supplemental_Table_16_Limma_DE_Analysis_of_Female_to_Male_SLE_patients
Caption: Supplemental Tables 1-22

Genes (35): KDM5C MLLT3 SMIM24 PNPLA4 ARSD CDK16 SMC1A FCGR2B PUDP TRAPPC2 DDX3X FUNDC1 OLFM2 UBA1 THEM5 TXLNG EIF2S3 ADM RPS4X ZRSR2 PRKX ZFX KDM6A NT5E CXorf38 SEPTIN6 HCAR3 CA5B HCAR2 LAPTM4B ALAS2 ANP32B EFHC2 CTSE EIF1AX
Column: jciinsight-5-140380-s227.xlsx-Supp_Table_16-Unnamed_5
Caption: Supplemental Tables 1-22

Genes (140): TM6SF1 RBP7 SNX11 ADAM9 KLHL8 DCAF10 LAT2 SLC35E3 STX6 SIRPD KIF27 TMBIM4 ASAH1 CYRIA GET1 VAMP3 DNTTIP1 ACVR1B RFC2 MME S100A9 BKGD ADAM19 PADI4 RAC1 AGFG1 VMP1 FGD4 GMFB STARD3NL JARID2 IDH1 TCN2 ARPC5 PLOD1 USF1 CSTA TACC3 MEGF9 SRGN GBE1 PGD LIG4 CRISPLD2 MDM2 TAFA2 NDST1 ALOX5AP BCKDK ZBED1 DGKG FPGT NHS GCNT1 MLF2 IGSF6 CDA PRKACA STX10 TK2 MACROH2A1 S100A12 DVL3 SPG21 CCDC159 RIPK3 RNF130 TOR1A GAPT KCNE1 PLD1 EIF4G3 DEDD TIRAP MFSD1 KIAA0319L SULF2 SPTLC2 RCBTB2 RIT1 TPCN2 CD63 PPFIA1 MSRB2 LBR CSF2RA TRIOBP NT5C2 CUX1 KCMF1 G6PD GPR141 ATP6V1B2 CEBPD SAP30 HCLS1 WAS RHOT1 CHMP1B C19orf38 RNASE6 SLCO4C1 FIG4 FAR1 APAF1 DHRS7B MYO5A SGMS2 GLIPR2 MGST2 MPZL2 CAP1 RTN3 CIDEB NUP58 CLEC4D SLC36A4 ADORA3 TLR4 TMEM170B CYP4F3 IRS2 RNF144B DHRSX ANO10 TRIQK RGS2 CARD6 MNDA WSB1 MANSC1 RIN3 PLBD1 CLEC4E C4orf33 XRCC4 TSHZ3 AP3S1 ERLIN1 CHMP4B
Column: jciinsight-5-140380-s227.xlsx-Supp_Table_16-Unnamed_11
Caption: Supplemental Tables 1-22

Paper: PMC7455079 (part 6 of 7)
